Paper: PMC9007969
Source: Rummagene, which extracts columns of genes from supplementary tables. Genes are given as human symbols even where the study used another organism, and not in the table's order.

Column: 41419_2022_4807_MOESM5_ESM.xlsx-Sheet1-Supplementary_Table_3
Caption: same primary and metastatic HGSOC tumors by RNA-sequencing analysis (Fig. 4A, B, Supplementary Table **3**)  Supplementary Table 3
Genes (216): ABI3BP ACAA1 ACOT7 ACP3 ACP6 ACTA2 AFDN AGO3 ALDH1B1 AP3M2 AP4B1 ARSD ATAD2 ATF7IP2 ATG9A ATPSCKMT AZI2 BHLHE40 BICD1 BMAL1 BMF CABLES2 CACUL1 CALD1 CANT1 CARD8 CC2D2A CCDC142 CCDC57 CCDC80 CCL2 CD93 CEP41 CEP57L1 CFH CFL2 CHMP1A COBLL1 CPD CRIM1 CRISPLD2 CSRP1 DCAF11 DCLRE1C DCTD DENND3 DICER1 DKK3 DMPK DNAJB5 DNMT1 DPP3 DPP9 DRC8 DROSHA DST DSTN DUSP1 DUT DVL2 DYNC1LI2 EHF ELMO1 EML3 EMP1 ENOSF1 ETS2 FARSA FASTK FBXO25 FERMT2 FLNA FOS FOSB FOXO1 FPGS FSTL1 GADD45B GALNT6 GATD1 GBA1 GK GNB4 H2BC15 H3C1 HDAC11 HID1 HPCAL1 HRAS HSPG2 IFI27 IFI6 IFT52 IGFBP4 INCENP INPP4B ITGA5 JAK2 KALRN KCTD15 KDM5C KIAA0753 KLF9 KNTC1 KPNA2 LARP4B LBR LETMD1 LMNB2 LPP LRRC32 LTBP1 MAN2B1 MAP1B MAP1S MAP2K4 MAT2B MBOAT7 MICAL2 MLLT10 MPDZ MSH5 MTMR12 MTSS1 MUTYH MX1 MYH10 MYLK NFKBIA NFKBIZ NIPAL3 NME6 NR3C1 NR4A1 NUP42 OMA1 OSBPL3 PABPC4 PACRGL PDE4B PDE4D PDE9A PDGFA PDLIM7 PER1 PFAS PGD PITPNM1 PKNOX1 PLA2G4C PLD2 POLI POLR1A POMT2 PPM1H PPP1R15A PPP2R1A PRIM2 PRKCH PRUNE2 PTPN4 QTRT1 R3HDM2 RAB40C RBPMS RECQL5 RESF1 RHBDF2 RNF44 RORA RPUSD3 SENP2 SFI1 SGO1 SIRT7 SLC38A6 SMTN SNIP1 SOCS3 SORL1 SOX4 SPAG5 SPAG9 SPIDR SPTLC3 STRADA SYNE1 TAGLN TCF4 TEPSIN TGFBI TGM2 TJAP1 TMEM107 TNPO2 TNS1 TNS3 TPM1 TPM2 TPX2 TRMT1 TXNRD2 UGCG UQCC1 WDR45 WDR81 XXYLT1 ZBTB20 ZBTB7C ZEB2 ZFP36 ZMYM1 ZNF236 ZNF282 ZNF317 ZNF525
